Paper: PMC6876571 (part 1 of 2)
Gene lists read by software from the paper's tables and supplementary files (Rummagene). Names were converted to human gene symbols, whatever the organism studied; row order is not kept.

Column: 41467_2019_13235_MOESM6_ESM.xlsx-Sheet1-Proteins_containing_domain
Caption: Firre transcript tagged by MS2 was expressed ∼40-fold higher than endogenous FIRRE in the HEK29**3**  Supplementary Data 3
Genes (499): AATF ACIN1 ACTL6A ACTN4 ADD1 ADK AFF4 AHDC1 ALDH18A1 ALG13 ALKBH5 ANAPC2 APEH APTX AQR ARCN1 ARHGEF1 ARL6IP4 ASCC1 ASF1A ASS1 BAG4 BAZ2B BBX BCCIP BLM BNIP3 BOLA1 BOP1 BRCA1 BRD9 BRIP1 BST2 BTF3 BUD13 BYSL BZW1 C11orf68 C14orf93 C1orf35 C1orf52 CAMTA2 CAPRIN1 CARTPT CASC3 CAST CBFB CBX5 CCAR1 CCDC124 CCDC47 CCDC59 CCDC71 CCDC86 CCDC9 CD36 CDC42EP4 CDC5L CDCA5 CENPA CHAF1A CHAF1B CHCHD1 CHD9 CHLSN CISD2 CLNS1A CNOT1 CNOT4 COL14A1 CORO1A CPEB1 CPNE3 CS CSTF1 CSTF3 CTNNA1 CWC15 CWC22 CXXC1 DAP3 DBR1 DCAF13 DCD DCN DCP1A DDB1 DDX5 DDX54 DDX59 DEPDC5 DHX57 DIAPH1 DICER1 DIDO1 DKC1 DMC1 DMRT1 DMRTC2 DNAJC2 DNM1 DNMT3A DNTTIP2 DSP DUS3L DUT DYNC1H1 DYNC1LI1 DZIP1L DZIP3 EBNA1BP2 EDF1 EFTUD2 EGR1 EIF3K EIF4ENIF1 EIF6 ELAC2 ELL3 EMG1 EP400 EPC1 ERCC6 ERH ESR1 ESR2 EXOC2 EXOSC10 FAM171B FAM32A FANCM FARSA FARSB FASN FBL FDPS FIP1L1 FLNA FLYWCH2 FOXA1 FOXO3 FRG1 FSAF1 FSCN1 FTSJ3 FXR2 FYTTD1 GABPB1 GANAB GAPDH GDI2 GLRX3 GNL2 GNL3 GON4L GOT2 GPS2 GRN GTF2E2 GTF2F1 GTF2F2 GTF2H2 GTF2IRD2 GTPBP10 GTPBP4 HAT1 HBP1 HCFC1 HEATR1 HEATR6 HERC5 HMBOX1 HNRNPK HNRNPM HOXB13 HOXC11 HSD17B10 HSPBAP1 IFI16 IFIH1 IFIT5 IMMT IMP3 IPO5 ISY1 JARID2 KAT2B KAT5 KCMF1 KCTD12 KDM1A KIF1C KIN KLHDC3 KPNA2 KRT18 KTN1 LARP7 LAS1L LBR LDHD LEF1 LGALS3 LLPH LRP1 LRPPRC LTA4H LYAR MAEL MAGOH MAK16 MAP3K12 MAP4 MAPRE1 MBD3 MCM2 MED1 MED15 MED17 MED4 MEN1 MEPCE MFAP1 MGMT MKRN3 MOV10 MPHOSPH10 MPO MRM1 MRPL28 MRPL54 MRPS17 MRPS21 MRPS23 MRPS26 MRPS31 MRRF MRTO4 MTDH MTHFSD MTO1 MYBL1 MYCN MYH9 NAA15 NASP NAT10 NCBP1 NCOR1 NDUFV3 NFIL3 NFKB1 NFRKB NFYA NGRN NIP7 NIPBL NKAP NLRP11 NMD3 NME1 NOC2L NOL10 NOL11 NOL12 NOL6 NOL7 NOLC1 NOP14 NOP16 NOP2 NOSIP NPM1 NR0B1 NR3C1 NRF1 NSA2 NUDT21 NUFIP1 NUSAP1 NVL NXF1 OASL OIP5 PA2G4 PADI4 PAM PARN PATL1 PAX8 PCDHGA9 PDAP1 PDE6G PEBP1 PEF1 PEG10 PES1 PFN1 PGAM2 PHF5A PHF6 PIN4 PIWIL1 PMS1 PNN PNPT1 POGK POLD1 POLR1G POLR2A POLR2B POLR2G POLR2L POLRMT POP1 POP7 PPARG PPHLN1 PPID PPM1G PPP1CC PPP1R10 PRDM10 PRDM7 PRDX1 PRPF3 PRPF31 PRPF38A PRPF6 PSMD4 PTCD2 PTCD3 PTGDS PTPN1 PUM1 PUS7 QKI RAG1 RAN RB1 RBBP6 RBM23 RBPJ RDM1 RECQL5 RELL2 RFX5 ROCK2 RPL17 RPL27A RPL35A RPL36 RPL36A RPL37A RPL5 RPN1 RPP25 RPP30 RPS19BP1 RPS21 RPS27L RPS28 RPS6KA5 RRP1 RRP12 RRP36 RRP7A RRP8 RSRC2 RTF1 RTN4 RYBP SAMSN1 SAP18 SART3 SBDS SCAPER SCG3 SCMH1 SEC23IP SEC61B SERBP1 SERPINH1 SF1 SF3A1 SF3A3 SF3B2 SIM2 SKIC2 SKIL SLBP SLC16A3 SLC22A4 SLC39A10 SLC3A2 SMARCA5 SMNDC1 SND1 SNRNP70 SNW1 SORBS2 SOX10 SOX7 SPTBN1 SRBD1 SRFBP1 SRP14 SRP19 SRP54 SRRT SSBP1 SSRP1 STAT1 STAT2 STAT6 STIP1 STXBP1 SUB1 SUCLG1 SUMO1 SUPT4H1 SUPT5H SUPT6H SUPV3L1 SURF6 SUZ12 SYF2 TAF6L TAX1BP1 TBCA TBL1X TBL3 TBR1 TBX3 TCEAL8 TCF25 TCOF1 TDRD3 TERF1 TERF2IP TES TFAP2A TFRC THAP4 THRAP3 THUMPD1 TIMELESS TIPIN TMPO TMSB4X TNP1 TNRC6A TNS1 TOP3B TP53 TPD52L2 TPI1 TPT1 TRIM25 TRIM28 TRIT1 TRMT1 TRMT2A TSNAX TWF2 UBAP2L UCHL5 UPF2 USO1 UTP14A UTP15 UTP3 VCP VCX VPS72 WBP11 WDR36 WDR46 WT1 XPA XPO5 XRCC5 ZBP1 ZC3H15 ZCCHC24 ZFC3H1 ZFP36L1 ZFYVE26 ZMYM3 ZNF276 ZNF280A ZNF414 ZNF503 ZNF536 ZNF706 ZNF711 ZNF750 ZNF800 ZNF839

Column: 41467_2019_13235_MOESM6_ESM.xlsx-Sheet1-Xist_A_interactors
Caption: Firre transcript tagged by MS2 was expressed ∼40-fold higher than endogenous FIRRE in the HEK29**3**  Supplementary Data 3
Genes (38): ACIN1 ADARB1 APOBEC3F ARL6IP4 ATXN2L CDC5L CLK3 CWC22 DDX23 EP400 GABPB1 GTPBP1 H1-10 MECP2 MOV10 NOL12 NR3C1 OASL PA2G4 PRPF40A RBM10 SFPQ SNIP1 SNRNP70 SOX30 SRRT TOP3B WDR3 WDR46 YTHDC1 ZBTB47 ZC3H11A ZC3HAV1 ZCCHC17 ZCCHC24 ZKSCAN5 ZNF184 ZNF622

Column: 41467_2019_13235_MOESM6_ESM.xlsx-Sheet1-Xist_F_interactors
Caption: Firre transcript tagged by MS2 was expressed ∼40-fold higher than endogenous FIRRE in the HEK29**3**  Supplementary Data 3
Genes (41): ADARB1 ANXA2 APOBEC3F ARL6IP4 ATXN2L C1orf35 CCDC86 CPEB1 CTCF DDX21 DHX8 FXR2 HIF1A HLA-DRB3 ISG20L2 MITF MKRN2 MOV10 NOL11 NR0B1 OASL RAPGEF4 RBM15 RBM6 RBMXL2 RGS7 RTN4 SLTM SNIP1 SNRNP70 SP110 STAT3 STRAP SURF6 WDR46 XPO5 ZBTB17 ZC3H11A ZC3HAV1 ZNF212 ZNF638

Column: 41467_2019_13235_MOESM6_ESM.xlsx-Sheet1-Xist_C_interactors
Caption: Firre transcript tagged by MS2 was expressed ∼40-fold higher than endogenous FIRRE in the HEK29**3**  Supplementary Data 3
Genes (41): APTX BAZ2B CCDC86 CDC5L CLK3 CPEB1 CSDE1 DR1 DZIP1L ELF2 FARSA FCF1 FOXR1 FXR2 GTPBP10 HIF1A HLA-DRB3 HNRNPU ISG20L2 KCMF1 LHX5 MITF MLLT3 NFE2L2 PAX4 PPIG RAPGEF4 RBMXL2 RFX5 RGS7 RRP7A SATB1 SNW1 SORBS2 SP110 TRIM23 XRCC6 ZC3H11A ZNF212 ZNF638 ZSCAN5A

Column: 41467_2019_13235_MOESM6_ESM.xlsx-Sheet1-FIRRE_interactors
Caption: Firre transcript tagged by MS2 was expressed ∼40-fold higher than endogenous FIRRE in the HEK29**3**  Supplementary Data 3
Genes (31): CHD1 EPC1 EXOSC10 H1-10 HNRNPU JARID2 LARP1 MECP2 MORF4L2 MOV10 MRTO4 NOL12 NOL6 PA2G4 POU5F1 PPM1G PRPF40A RBM10 RTN4 SATB1 SETD5 SNRNP70 STAT5B TARBP2 WDR46 ZBTB17 ZCCHC17 ZCCHC24 ZNF622 ZRSR2 ZSCAN5A

Column: 41467_2019_13235_MOESM7_ESM.xlsx-Feuil1-Protein_name
Caption: and B-repeats and proper chromosomal localization and focal accumulation of Xist (the C- and E-repeats)13,2**4**  Supplementary Data 4
Genes (2084): A1CF AANAT AATF ABT1 ACAA2 ACIN1 ACTL6A ACTN4 ADARB1 ADARB2 ADD1 ADK ADNP AEBP2 AFF4 AGO1 AGO2 AGO3 AHDC1 AHNAK AHR AKAP17A AKAP8 AKAP8L ALDH18A1 ALDH6A1 ALDOA ALDOB ALDOC ALG13 ALKBH5 ALX1 ANAPC2 ANKHD1 ANP32A ANXA1 ANXA11 ANXA13 ANXA2 ANXA4 ANXA6 ANXA7 ANXA8L1 ANXA9 AP5Z1 APEH APOBEC3B APOBEC3C APOBEC3F APTX AQR ARCN1 ARF1 ARHGAP35 ARHGEF1 ARID3A ARL6IP4 ARNT ARNT2 ASCC1 ASCC3 ASCL2 ASCL4 ASF1A ASS1 ATF1 ATF2 ATF3 ATF4 ATF6 ATF6B ATF7 ATMIN ATOH1 ATOH7 ATP5F1A ATP5F1C ATXN2 ATXN2L BACC1 BACH1 BAG4 BARHL2 BARX1 BARX2 BATF BATF2 BATF3 BAZ2B BBX BCCIP BCL11A BCL6 BCL6B BHLHE40 BHLHE41 BLM BMAL1 BMAL2 BMI1 BMS1 BNIP3 BOLA1 BOP1 BRCA1 BRD9 BRIP1 BST2 BTF3 BUD13 BUD23 BYSL BZW1 C11orf68 C14orf93 C19orf47 C1orf35 C1orf52 CALR CAMTA2 CANX CAPRIN1 CARHSP1 CARTPT CASC3 CAST CAVIN1 CBFB CBLL1 CBLL2 CBX2 CBX4 CBX5 CBX7 CBX8 CCAR1 CCAR2 CCDC124 CCDC137 CCDC47 CCDC59 CCDC71 CCDC86 CCDC9 CCT3 CCT4 CCT6A CD36 CDC40 CDC42EP4 CDC5L CDCA5 CDK13 CDK8 CDK9 CDX1 CDX2 CDX4 CEBPE CEBPG CEBPZ CELF1 CELF2 CELF3 CELF4 CELF5 CELF6 CENPA CERS2 CERS3 CERS4 CERS6 CFAP20 CFAP65 CHAF1A CHAF1B CHCHD1 CHD1 CHD1L CHD2 CHD9 CHERP CHLSN CHRAC1 CHTOP CIRBP CISD2 CKAP4 CLK3 CLNS1A CLOCK CMSS1 CNBP CNOT1 CNOT4 COA6 COL14A1 COPS2 COPS3 COPS4 CORO1A CPEB1 CPEB2 CPEB3 CPEB4 CPNE3 CPSF4 CPSF4L CPSF6 CPSF7 CPXCR1 CREB1 CREB3 CREB3L1 CREB3L2 CREB3L4 CREB5 CREBZF CREM CRX CRY1 CRY2 CS CSDC2 CSDE1 CSNK1D CSNK1E CSRP1 CSTF1 CSTF2 CSTF2T CSTF3 CTCF CTCFL CTIF CTNNA1 CUL1 CUL2 CUL3 CUL4A CUL4B CUL5 CWC15 CWC22 CXXC1 DACH1 DACH2 DAP3 DAZ2 DAZ3 DAZ4 DAZAP1 DBP DBR1 DCAF13 DCD DCN DCP1A DDB1 DDIT3 DDX1 DDX10 DDX17 DDX18 DDX19A DDX19B DDX20 DDX21 DDX23 DDX24 DDX27 DDX28 DDX31 DDX39A DDX3X DDX3Y DDX4 DDX41 DDX42 DDX43 DDX46 DDX47 DDX49 DDX5 DDX50 DDX51 DDX52 DDX53 DDX54 DDX55 DDX59 DDX6 DDX60 DEK DEPDC1 DEPDC1B DEPDC5 DEPDC7 DEPTOR DHX15 DHX16 DHX30 DHX33 DHX35 DHX36 DHX37 DHX38 DHX40 DHX57 DHX58 DHX8 DIAPH1 DICER1 DIDO1 DKC1 DLX1 DLX2 DLX3 DLX4 DLX5 DLX6 DMC1 DMRT1 DMRT3 DMRTA1 DMRTB1 DMRTC2 DMTF1 DNAAF9 DNAJC1 DNAJC17 DNAJC2 DND1 DNM1 DNMT3A DNTTIP2 DPF1 DPF2 DPF3 DR1 DRAP1 DSP DUS3L DUSP11 DUSP12 DUSP14 DUT DVL1 DVL2 DVL3 DYNC1H1 DYNC1LI1 DZIP1L DZIP3 E2F2 E2F3 E2F6 E2F8 E4F1 EAF1 EAF2 EBF1 EBF3 EBF4 EBNA1BP2 EDF1 EED EFTUD2 EGR1 EGR2 EGR3 EHF EHMT2 EIF3K EIF4A1 EIF4ENIF1 EIF6 ELAC2 ELAPOR1 ELAVL1 ELAVL2 ELAVL3 ELAVL4 ELF1 ELF2 ELF3 ELF4 ELF5 ELK1 ELK3 ELK4 ELL3 EMG1 ENO1 ENO2 ENO3 ENOX1 ENOX2 EP400 EPAS1 EPC1 ERAL1 ERCC6 ERCC6L ERF ERG ERH ERI1 ERI3 ESR1 ESR2 ESRP1 ESRP2 ESRRA ESRRG ETS1 ETS2 ETV1 ETV4 ETV5 ETV6 ETV7 EXOC2 EXOSC10 EXOSC6 EXOSC9 EZH1 EZH2 EZR FAM120A FAM120C FAM133B FAM170A FAM171B FAM32A FANCM FARSA FARSB FASN FASTKD1 FASTKD2 FASTKD3 FASTKD4 FASTKD5 FBL FCF1 FDPS FERD3L FEZF2 FIP1L1 FKBP3 FKBP4 FLI1 FLNA FLYWCH2 FMNL2 FNDC3A FNDC3B FOS FOSL1 FOSL2 FOXA1 FOXA3 FOXB1 FOXC2 FOXD4L6 FOXJ2 FOXM1 FOXN2 FOXN3 FOXN4 FOXO3 FOXO4 FOXP1 FOXP2 FOXP3 FOXP4 FOXR1 FOXR2 FOXS1 FRG1 FSAF1 FSCN1 FTSJ3 FUBP3 FUS FXR2 FYTTD1 G3BP1 G3BP2 GABPB1 GADD45A GADD45B GADD45G GANAB GAPDH GAR1 GATA1 GATA2 GATA3 GATAD1 GATAD2A GATAD2B GCK GCM1 GCM2 GCN1 GDI2 GEMIN5 GLI1 GLI3 GLIS3 GLRX3 GMEB1 GNL2 GNL3 GNL3L GON4L GOT2 GPATCH4 GPATCH8 GPS2 GRB2 GRHL2 GRHL3 GRN GRWD1 GSE1 GTF2E2 GTF2F1 GTF2F2 GTF2H2 GTF2IRD2 GTPBP1 GTPBP10 GTPBP4 H1-0 H1-10 H1-7 HADHB HAND1 HAND2 HAT1 HBP1 HCFC1 HDAC1 HDAC10 HDAC11 HDAC3 HDAC4 HDAC5 HDAC6 HDGF HEATR1 HEATR6 HELLS HELQ HELZ2 HERC5 HES2 HESX1 HEY1 HEY2 HEYL HFM1 HHEX HIF1A HIF3A HINFP HK1 HK2 HLA-DQB1 HLA-DQB2 HLA-DRB3 HLF HLX HMBOX1 HMG20A HMG20B HMGA1 HMGB1 HMGB2 HMGB3 HMGB4 HMGN1 HMGN2 HMGN5 HMX2 HNRNPA0 HNRNPA1 HNRNPA2B1 HNRNPA3 HNRNPAB HNRNPC HNRNPCL1 HNRNPD HNRNPDL HNRNPF HNRNPH1 HNRNPH2 HNRNPH3 HNRNPK HNRNPLL HNRNPM HNRNPR HNRNPU HNRNPUL1 HOMEZ HOPX HOXA1 HOXA10 HOXA2 HOXA3 HOXA5 HOXA6 HOXA9 HOXB1 HOXB13 HOXB5 HOXB6 HOXB7 HOXB9 HOXC10 HOXC11 HOXC4 HOXC9 HOXD10 HOXD12 HOXD3 HP1BP3 HR HSD17B10 HSF1 HSF2 HSF5 HSP90AA1 HSP90AB1 HSPA1A HSPA8 HSPA9 HSPBAP1 HSPD1 HTATSF1 HTR7 ID1 ID2 ID3 IFI16 IFIH1 IFIT2 IFIT5 IGF2BP3 IKZF1 IKZF2 IKZF3 IKZF5 ILF2 ILF3 IMMT IMP3 ING2 ING4 ING5 IPO5 IQCN IRF2 IRF3 IRF4 IRF5 IRF6 IRF8 ISG20L2 ISL1 ISX ISY1 JARID2 JMJD4 JMJD6 JUN JUNB KAT2B KAT5 KAT7 KCMF1 KCTD12 KDM1A KDM2B KDM3A KDM3B KDM4B KDM4C KDM4D KDM6A KDM8 KHDRBS2 KHDRBS3 KIF1C KIN KLF10 KLF11 KLF12 KLF15 KLF17 KLF3 KLF4 KLF6 KLF7 KLF9 KLHDC3 KMT2E KMT5B KNOP1 KPNA2 KRR1 KRT18 KRTAP5-9 KTN1 KYAT3 LARP1 LARP1B LARP4 LARP4B LARP6 LARP7 LAS1L LBR LCOR LCORL LDHA LDHB LDHC LDHD LEF1 LGALS3 LHX4 LHX5 LHX6 LHX8 LHX9 LIN28A LIN28B LLPH LMX1A LMX1B LRP1 LRPPRC LRRC59 LSM1 LSM10 LSM11 LSM14A LSM14B LSM2 LSM3 LSM4 LSM5 LSM6 LSM7 LTA4H LUC7L2 LUC7L3 LYAR MAEL MAFG MAGOH MAK16 MAMSTR MAP3K12 MAP3K20 MAP4 MAPRE1 MATR3 MAX MAZ MBD3 MBD4 MBNL1 MBNL2 MBNL3 MCAT MCM2 MCM7 MDH2 MECP2 MED1 MED15 MED17 MED4 MEF2A MEF2B MEF2C MEF2D MEIS2 MEN1 MEOX1 MEOX2 MEPCE MESP1 MESP2 METTL16 MEX3D MFAP1 MGMT MIER1 MIER2 MIF4GD MITF MIXL1 MKRN2 MKRN3 MKX MLLT3 MLLT6 MLX MLXIP MNT MORF4L1 MORF4L2 MOV10 MPHOSPH10 MPO MRM1 MRM3 MRPL28 MRPL39 MRPL44 MRPL54 MRPS17 MRPS21 MRPS23 MRPS26 MRPS31 MRRF MRTFA MRTFB MRTO4 MSC MSI2 MSX2 MTA1 MTA2 MTA3 MTDH MTERF1 MTF1 MTHFSD MTNR1A MTO1 MTPAP MTREX MXD1 MXD3 MXD4 MXI1 MYBL1 MYCL MYCN MYEF2 MYF6 MYH9 MYNN MYOCD MYOG MYT1 MZF1 NAA15 NAA38 NAF1 NANOGP8 NAP1L1 NAP1L2 NAP1L3 NASP NAT10 NCBP1 NCBP2 NCOA1 NCOA2 NCOA3 NCOR1 NDUFV3 NELFCD NELFE NEUROD1 NEUROD6 NEUROG1 NEUROG3 NFAT5 NFATC1 NFATC3 NFE2 NFE2L1 NFE2L2 NFIA NFIB NFIC NFIL3 NFIX NFKB1 NFRKB NFYA NFYB NGDN NGRN NHLH1 NHP2 NIFK NIP7 NIPBL NKAP NKRF NKX2-5 NLRP11 NMD3 NME1 NOC2L NOC4L NOL10 NOL11 NOL12 NOL6 NOL7 NOL8 NOLC1 NONO NOP14 NOP16 NOP2 NOP53 NOP56 NOP58 NOSIP NOVA1 NPAS2 NPM1 NPM2 NPM3 NR0B1 NR0B2 NR1D1 NR1D2 NR1H2 NR1H3 NR1H4 NR1I2 NR1I3 NR2C1 NR2C2 NR2E1 NR2E3 NR3C1 NR3C2 NR4A1 NR4A2 NR5A1 NR5A2 NRF1 NSA2 NSD1 NSD3 NSUN2 NSUN5 NTPCR NUCKS1 NUCLEOLIN NUDT16L1 NUDT21 NUFIP1 NUP42 NUSAP1 NVL NXF1 OASL OIP5 OLIG3 ONECUT2 OPN4 OSR2 OTUD4 OTX1 OTX2 OVOL1 OVOL2 P4HB PA2G4 PABPC5 PABPN1 PADI4 PAGR1 PAM PARN PARP12 PATL1 PAX3 PAX4 PAX6 PAX7 PAX8 PAXIP1 PBRM1 PBX2 PBX3 PBX4 PCBP1 PCBP2 PCBP3 PCBP4 PCDH20 PCDHGA9 PCF11 PCGF2 PCGF6 PDAP1 PDE1B PDE1C PDE3A PDE3B PDE4B PDE4C PDE4D PDE6A PDE6B PDE6G PDE7A PDIA3 PDIA4 PDS5B PEBP1 PEF1 PEG10 PER1 PER3 PES1 PFKL PFKM PFKP PFN1 PGAM2 PGK1 PGK2 PHB1 PHB2 PHC1 PHC2 PHF21A PHF5A PHF6 PHF8 PIKFYVE PIN4 PITX1 PITX2 PIWIL1 PIWIL2 PIWIL4 PKM PKNOX1 PLEK PLEKHA4 PLXNA1 PLXNA4 PMS1 PNN PNO1 PNPT1 POGK POGZ POLD1 POLDIP3 POLE3 POLE4 POLR1G POLR2A POLR2B POLR2G POLR2L POLRMT POP1 POP7 POU2F1 POU2F2 POU4F3 POU5F1 POU6F1 PPAN PPARA PPARD PPARG PPARGC1B PPHLN1 PPIA PPIB PPIC PPID PPIE PPIG PPIL4 PPM1G PPP1CC PPP1R10 PPP2R3B PPRC1 PRB3 PRB4 PRDM1 PRDM10 PRDM14 PRDM15 PRDM4 PRDM7 PRDX1 PREB PRKRA PRMT1 PRMT6 PRMT7 PRMT8 PRP4K PRPF3 PRPF31 PRPF38A PRPF38B PRPF40A PRPF6 PRR3 PRRC2B PSMC1 PSMD12 PSMD4 PSPC1 PTBP1 PTBP2 PTBP3 PTCD1 PTCD2 PTCD3 PTGDS PTPN1 PUF60 PUM1 PUM3 PURA PURB PURG PUS7 PWP2 PYM1 QKI R3HDM1 R3HDM2 RACK1 RAD18 RAD54L RADX RAG1 RALY RALYL RAMAC RAN RAPGEF3 RAPGEF4 RAPGEF5 RARA RARB RAVER1 RB1 RBBP4 RBBP6 RBBP7 RBFOX1 RBFOX2 RBM10 RBM11 RBM12 RBM12B RBM14 RBM15 RBM15B RBM18 RBM19 RBM22 RBM23 RBM24 RBM25 RBM26 RBM28 RBM33 RBM34 RBM4 RBM41 RBM42 RBM45 RBM46 RBM47 RBM4B RBM5 RBM6 RBM7 RBM8A RBMS1 RBMS2 RBMS3 RBMX RBMX2 RBMXL2 RBMY1A1 RBMY1F RBPJ RBPMS RBSN RC3H2 RCC1 RCOR3 RDM1 RDX RECQL RECQL5 REL RELA RELL2 REPIN1 REST REXO4 RFX2 RFX3 RFX4 RFX5 RFX6 RFXANK RGS11 RGS6 RGS7 RGS9 RHOXF1 RHOXF2 RIOX2 RLF RNF113A RNF113B RNF114 RNF125 RNF138 RNF166 RNF2 RNF20 RNF213 RNF34 RNF40 RNPC3 RNPS1 ROCK2 RORA RORC RPA2 RPA4 RPF1 RPF2 RPGR RPL17 RPL27A RPL35A RPL36 RPL36A RPL37A RPL5 RPN1 RPP25 RPP30 RPS19BP1 RPS21 RPS27L RPS28 RPS6KA5 RPUSD2 RPUSD3 RPUSD4 RRP1 RRP12 RRP36 RRP7A RRP8 RSRC2 RTCB RTF1 RTL3 RTN4 RTRAF RUVBL1 RUVBL2 RXRA RXRB RXRG RYBP S100A16 S100A4 SAFB SAFB2 SALL2 SALL4 SAMD4B SAMSN1 SAP18 SARNP SART3 SATB1 SATB2 SBDS SCAF4 SCAF8 SCAPER SCG3 SCMH1 SCML4 SEC23IP SEC61B SEC63 SECISBP2L SELENOH SEMA4A SEPTIN1 SEPTIN10 SEPTIN3 SEPTIN4 SEPTIN5 SEPTIN6 SEPTIN7 SEPTIN8 SEPTIN9 SERBP1 SERPINH1 SET SETBP1 SETD3 SETD4 SETD5 SETD6 SETDB1 SETDB2 SF1 SF3A1 SF3A3 SF3B2 SF3B4 SF3B6 SFPQ SHOX2 SHPRH SIM2 SIRT1 SIRT4 SIX1 SIX2 SIX4 SKIC2 SKIL SLBP SLC16A3 SLC22A4 SLC25A11 SLC25A5 SLC39A10 SLC3A2 SLIRP SLTM SMAD1 SMAD3 SMAD4 SMAD5 SMAD9 SMARCA5 SMARCC1 SMARCC2 SMARCD1 SMARCD2 SMARCD3 SMARCE1 SMC1A SMC1B SMC3 SMG5 SMG6 SMG7 SMNDC1 SMYD1 SMYD2 SMYD3 SMYD4 SNAI1 SNAI2 SNAI3 SND1 SNIP1 SNRNP35 SNRNP40 SNRNP70 SNRPA SNRPA1 SNRPB SNRPB2 SNRPC SNRPD1 SNRPD2 SNRPE SNRPF SNRPG SNRPN SNW1 SOHLH2 SORBS2 SOX10 SOX14 SOX15 SOX2 SOX30 SOX5 SOX6 SOX7 SP1 SP100 SP110 SP140 SP2 SP3 SP4 SP6 SPATS2 SPATS2L SPDEF SPEN SPIB SPIC SPOUT1 SPTBN1 SRBD1 SRCAP SREBF1 SREK1 SRFBP1 SRP14 SRP19 SRP54 SRPK1 SRPK2 SRPRA SRRM1 SRRT SRSF1 SRSF10 SRSF11 SRSF12 SRSF2 SRSF3 SRSF4 SRSF5 SRSF6 SRSF7 SRSF8 SRSF9 SSBP1 SSH2 SSH3 SSRP1 ST18 STAT1 STAT2 STAT3 STAT4 STAT5A STAT5B STAT6 STAU1 STAU2 STIP1 STRAP STXBP1 SUB1 SUCLG1 SUGP2 SUMO1 SUPT4H1 SUPT5H SUPT6H SUPV3L1 SURF6 SUV39H1 SUV39H2 SUZ12 SYF2 SYNCRIP TADA2A TAF15 TAF6L TAL2 TARBP2 TARDBP TAX1BP1 TBCA TBL1X TBL2 TBL3 TBR1 TBX10 TBX15 TBX18 TBX20 TBX22 TBX3 TBX6 TCEAL8 TCERG1 TCF12 TCF19 TCF25 TCF3 TCF4 TCOF1 TCP1 TDRD10 TDRD3 TDRD9 TDRKH TEAD1 TEAD2 TEAD3 TEAD4 TEF TEFM TENT5A TERB1 TERF1 TERF2IP TES TFAM TFAP2A TFAP4 TFB1M TFB2M TFCP2 TFDP1 TFDP2 TFDP3 TFEB TFEC TFRC TGIF1 TGIF2 TGIF2LX TGIF2LY THAP1 THAP10 THAP11 THAP12 THAP2 THAP4 THAP5 THAP6 THAP7 THAP8 THRA THRAP3 THRB THUMPD1 TIA1 TIAL1 TIGD4 TIGD5 TIGD6 TIGD7 TIMELESS TIPIN TLX2 TLX3 TMPO TMSB4X TNP1 TNRC6A TNS1 TOE1 TOP3B TOX TOX2 TOX4 TP53 TP63 TP73 TPD52L2 TPI1 TPT1 TRA2A TRAFD1 TRAP1 TRIM23 TRIM25 TRIM28 TRIM32 TRIM56 TRIP6 TRIT1 TRMT1 TRMT1L TRMT2A TRPS1 TRUB2 TSC22D1 TSC22D2 TSC22D3 TSC22D4 TSHZ3 TSLIG3A TSLIG3B TSNAX TSR1 TUT1 TUT4 TUT7 TWF2 TXN U2AF1 U2AF1L4 U2AF2 U2SURP UBAP2L UBC UBE2K UBE2O UCHL5 UHMK1 UNKL UPF2 UPF3A UPF3B USF1 USF2 USO1 USP10 USP36 USP39 UTP11 UTP14A UTP15 UTP23 UTP25 UTP3 UTP4 UTY VAX2 VCP VCX VDR VENTX VIRMA VPS72 VSX1 VSX2 WBP11 WDR3 WDR33 WDR36 WDR46 WDR5 WDR6 WDR75 WT1 WTAP XBP1 XPA XPO5 XRCC5 XRCC6 YBX3 YEATS4 YTHDC1 YTHDC2 YTHDF1 YTHDF2 YTHDF3 YWHAB YWHAE YWHAG YWHAQ YY1 ZBED1 ZBED2 ZBED4 ZBP1 ZBTB1 ZBTB10 ZBTB11 ZBTB14 ZBTB16 ZBTB17 ZBTB18 ZBTB20 ZBTB22 ZBTB24 ZBTB25 ZBTB26 ZBTB32 ZBTB35 ZBTB37 ZBTB38 ZBTB40 ZBTB43 ZBTB44 ZBTB45 ZBTB46 ZBTB47 ZBTB48 ZBTB49 ZBTB5 ZBTB6 ZBTB7A ZBTB7B ZBTB9 ZC3H10 ZC3H11A ZC3H14 ZC3H15 ZC3H18 ZC3H3 ZC3H7A ZC3H7B ZC3H8 ZC3HAV1 ZCCHC13 ZCCHC14 ZCCHC17 ZCCHC24 ZCCHC7 ZCCHC8 ZCCHC9 ZCRB1 ZDHHC11 ZDHHC19 ZEB1 ZEB2 ZFC3H1 ZFHX3 ZFP2 ZFP28 ZFP3 ZFP36 ZFP36L1 ZFP37 ZFP64 ZFP69B ZFP82 ZFP91 ZFPM2 ZFR ZFYVE26 ZGPAT ZHX1 ZHX2 ZHX3 ZIC3 ZIC4 ZIK1 ZIM3 ZKSCAN1 ZKSCAN2 ZKSCAN3 ZKSCAN4 ZKSCAN5 ZKSCAN7 ZKSCAN8 ZMAT1 ZMAT2 ZMAT3 ZMAT4 ZMAT5 ZMYM3 ZNF10 ZNF100 ZNF101 ZNF112 ZNF114 ZNF124 ZNF132 ZNF133 ZNF134 ZNF136 ZNF138 ZNF146 ZNF148 ZNF155 ZNF16 ZNF165 ZNF169 ZNF174 ZNF175 ZNF177 ZNF18 ZNF180 ZNF182 ZNF184 ZNF189 ZNF19 ZNF195 ZNF2 ZNF20 ZNF200 ZNF202 ZNF205 ZNF207 ZNF212 ZNF213 ZNF219 ZNF22 ZNF221 ZNF223 ZNF224 ZNF225 ZNF226 ZNF227 ZNF23 ZNF230 ZNF232 ZNF234 ZNF239 ZNF24 ZNF248 ZNF25 ZNF250 ZNF253 ZNF254 ZNF256 ZNF257 ZNF26 ZNF260 ZNF263 ZNF264 ZNF266 ZNF267 ZNF268 ZNF273 ZNF274 ZNF276 ZNF277 ZNF280A ZNF281 ZNF285 ZNF286A ZNF287 ZNF296 ZNF3 ZNF30 ZNF300 ZNF302 ZNF304 ZNF317 ZNF32 ZNF320 ZNF322 ZNF324 ZNF326 ZNF329 ZNF331 ZNF333 ZNF334 ZNF335 ZNF337 ZNF33A ZNF33B ZNF34 ZNF341 ZNF343 ZNF345 ZNF346 ZNF350 ZNF354A ZNF366 ZNF367 ZNF37A ZNF384 ZNF385A ZNF385B ZNF385C ZNF385D ZNF391 ZNF394 ZNF396 ZNF398 ZNF404 ZNF408 ZNF41 ZNF410 ZNF414 ZNF415 ZNF416 ZNF418 ZNF419 ZNF423 ZNF425 ZNF426 ZNF428 ZNF43 ZNF430 ZNF432 ZNF433 ZNF436 ZNF439 ZNF44 ZNF440 ZNF444 ZNF446 ZNF449 ZNF451 ZNF454 ZNF460 ZNF461 ZNF462 ZNF468 ZNF471 ZNF473 ZNF483 ZNF484 ZNF486 ZNF488 ZNF490 ZNF496 ZNF497 ZNF500 ZNF501 ZNF502 ZNF503 ZNF511 ZNF512 ZNF512B ZNF513 ZNF517 ZNF518A ZNF519 ZNF521 ZNF524 ZNF529 ZNF530 ZNF536 ZNF540 ZNF541 ZNF543 ZNF544 ZNF546 ZNF548 ZNF549 ZNF550 ZNF551 ZNF554 ZNF555 ZNF556 ZNF557 ZNF558 ZNF559 ZNF560 ZNF561 ZNF562 ZNF563 ZNF564 ZNF566 ZNF567 ZNF569 ZNF57 ZNF570 ZNF571 ZNF572 ZNF573 ZNF576 ZNF577 ZNF578 ZNF580 ZNF581 ZNF582 ZNF585A ZNF586 ZNF587 ZNF592 ZNF593 ZNF595 ZNF596 ZNF597 ZNF598 ZNF599 ZNF606 ZNF607 ZNF610 ZNF611 ZNF616 ZNF619 ZNF621 ZNF622 ZNF624 ZNF625 ZNF626 ZNF627 ZNF638 ZNF639 ZNF641 ZNF646 ZNF649 ZNF652 ZNF653 ZNF655 ZNF658 ZNF662 ZNF670 ZNF671 ZNF672 ZNF677 ZNF679 ZNF680 ZNF684 ZNF687 ZNF688 ZNF689 ZNF69 ZNF695 ZNF696 ZNF697 ZNF699 ZNF70 ZNF701 ZNF706 ZNF707 ZNF71 ZNF710 ZNF711 ZNF718 ZNF738 ZNF74 ZNF747 ZNF750 ZNF75A ZNF75D ZNF763 ZNF764 ZNF765 ZNF768 ZNF77 ZNF770 ZNF772 ZNF774 ZNF778 ZNF783 ZNF786 ZNF79 ZNF790 ZNF791 ZNF792 ZNF8 ZNF800 ZNF808 ZNF821 ZNF823 ZNF827 ZNF829 ZNF83 ZNF830 ZNF839 ZNF843 ZNF846 ZNF85 ZNF875 ZNF92 ZNF93 ZNF98 ZRANB2 ZRSR2 ZSCAN1 ZSCAN12 ZSCAN16 ZSCAN2 ZSCAN20 ZSCAN21 ZSCAN22 ZSCAN26 ZSCAN29 ZSCAN31 ZSCAN32 ZSCAN5A ZSCAN9 ZUP1 ZXDC ZYX ZZZ3
